Paper: PMC3091411
Gene lists read by software from the paper's tables and supplementary files (Rummagene). Names were converted to human gene symbols, whatever the organism studied; row order is not kept.

Column: cin-2011-109.nxml--genes
Caption: These three genes received average ranks of order 10∧3 by LSOSS and TTEST (see **Table 1**)  List of top 6 probesets from MOST and their average log ranks for all of the methods testedASCL1PYCR1CALCAFGBKRT14SPP1
Genes (6): ASCL1, CALCA, FGB, KRT14, PYCR1, SPP1
